Gene lists read by software from the paper's tables and supplementary files (Rummagene). Names were converted to human gene symbols, whatever the organism studied; row order is not kept.

Genes (6): ANKRD30B CNOT8 COL6A5 DRAP1 FMO5 STOML3
Column: v1.xml-TABLE_4-Name

Paper: PMC4857593
